Paper: PMC4664757 (part 3 of 13)
Source: Rummagene, which extracts columns of genes from supplementary tables. Genes are given as human symbols even where the study used another organism, and not in the table's order.

Column: mmc2.xlsx-R7H14_15-Human_Gene
Genes (787): AAGAB, ABCD4, ABHD12B, ABHD17C, ABHD2, ABHD4, ACAN, ACIN1, ACSBG1, ACTC1, ACTN1, ACTR10, ACYP1, ADAM10, ADAMTS7, ADAMTSL3, ADCK1, ADCY4, AGBL1, AJUBA, AK7, AKAP13, AKAP5, AKAP6, ALDH1A2, ALDH6A1, ALKBH1, ALPK3, ANGEL1, ANKDD1A, ANKRD34C, ANP32A, ANPEP, ANXA2, AP3B2, AP3S2, AP4E1, AP4S1, AP5M1, APBA2, APEX1, APH1B, AQP9, AQR, AREL1, ARG2, ARHGAP11A, ARHGAP11B, ARHGAP5, ARHGEF40, ARID3B, ARID4A, ARIH1, ARMH4, ARNT2, ARPIN, ARPIN-AP3S2, ARPP19, ARRDC4, ASB2, ASPG, ATG14, ATG2B, ATL1, ATOSA, ATP10A, ATP6V1D, ATP8B4, ATXN3, AVEN, BAHD1, BAZ1A, BBOF1, BBS4, BCL11B, BCL2A1, BCL2L2, BCL2L2-PABPN1, BDKRB2, BEGAIN, BLM, BLOC1S6, BMF, BMP4, BNC1, BNIP2, BRMS1L, BTBD7, BUB1B, C14orf132, C14orf39, C14orf93, C15orf62, CA12, CALM1, CALML4, CAPN3, CATSPERB, CCDC175, CCDC197, CCDC198, CCDC32, CCDC33, CCDC85C, CCDC88C, CCDC9B, CCNB2, CCNDBP1, CCNK, CCPG1, CDAN1, CDC42BPB, CDIN1, CDKL1, CDKN3, CELF6, CEMIP, CEP128, CEP152, CEP170B, CGNL1, CGRRF1, CHD2, CHD8, CHGA, CHP1, CHRM5, CHRNA3, CHRNA5, CHRNA7, CHRNB4, CHST14, CHURC1-FNTB, CIAO2A, CIB1, CIB2, CIDEB, CILP, CINP, CIPC, CKMT1B, CLMN, CLPX, COPS2, COQ6, CORO2B, COX8C, CPEB1, CPSF2, CRTC3, CSNK1G1, CSPG4, CTDSPL2, CTSG, CTSH, CTXN2, CYFIP1, CYP11A1, CYP19A1, CYP1A1, DAAM1, DACT1, DAD1, DAPK2, DCAF11, DCAF4, DCAF5, DDHD1, DDX24, DENND4A, DET1, DGLUCY, DHRS1, DHRS2, DHRS4, DHRS4L2, DHRS7, DICER1, DIO2, DIS3L, DLGAP5, DLL4, DLST, DMAC2L, DMXL2, DNAAF4, DNAJA4, DNAJC17, DNAL1, DPF3, DPH6, DPP8, DTWD1, DUOX1, DUOXA1, DYNC1H1, EAPP, EDC3, EFCAB11, EFS, EGLN3, EHD4, EIF2AK4, EIF2S1, EIF5, EMC4, EMC7, EMC9, EML1, EML5, ENTPD5, ENTREP2, EPB42, ERG28, ERO1A, ESR2, ESRRB, ETFA, EVL, EXD1, EXD2, EXOC5, FAM161B, FAM174B, FAM177A1, FAM181A, FAM219B, FAM227B, FAM81A, FAN1, FANCM, FBLN5, FBN1, FBXO22, FBXO33, FBXO34, FCF1, FEM1B, FERMT2, FES, FGF7, FKBP3, FLRT2, FLVCR2, FMN1, FNTB, FOXN3, FRMD5, FRMD6, FSD2, FSIP1, FURIN, FUT8, G2E3, GABPB1, GABRA5, GABRG3, GALC, GALK2, GALNT16, GANC, GARIN2, GATM, GCH1, GCNT3, GCOM1, GDPGP1, GLCE, GLDN, GMFB, GNB5, GNG2, GOLGA5, GOLGA6A, GOLGA6B, GOLGA6C, GOLGA6D, GOLGA6L1, GOLGA6L10, GOLGA6L22, GOLGA6L9, GOLGA8A, GOLGA8B, GOLGA8H, GOLGA8N, GOLGA8O, GOLGA8S, GOLM2, GPATCH2L, GPHB5, GPHN, GPR137C, GPR176, GPR65, GPR68, GPX2, GRAMD2A, GSKIP, GSTZ1, GTF2A1, GTF2A2, GZMH, HACD3, HAPLN3, HDDC3, HEATR4, HEATR5A, HECTD1, HERC1, HEXA, HHIPL1, HIF1A, HIGD2B, HMG20A, HNRNPC, HOMER2, HOMEZ, HSP90AA1, HYKK, ICE2, IDH2, IDH3A, IFT43, IGDCC3, IGDCC4, IGF1R, IL16, INO80, INSM2, INTS14, IPO4, IQCH, IQGAP1, IREB2, ISM2, ITGA11, ITPK1, JDP2, JMJD7-PLA2G4B, JPH4, KATNBL1, KCNH5, KCNK10, KCNK13, KIAA0586, KIF23, KIF7, KLC1, KLF13, KLHDC1, KLHL25, KLHL28, KLHL33, KNL1, KNSTRN, KTN1, L2HGDH, LACTB, LARP6, LCTL, LEO1, LGALS3, LGMN, LIN52, LINGO1, LIPC, LMAN1L, LOXL1, LPCAT4, LRFN5, LRR1, LRRC28, LRRC49, LRRC57, LRRC9, LTB4R2, LTBP2, LYSMD2, MAN2A2, MAN2C1, MAP1A, MAP2K1, MAP2K5, MAP3K9, MAP4K5, MAPK6, MAPKBP1, MARK3, MAX, MBIP, MCTP2, MDGA2, MEF2A, MEGF11, MEIS2, MESD, MESP1, METTL17, MFAP1, MFGE8, MGA, MIA2, MIDEAS, MINDY2, MIPOL1, MKRN3, MLH3, MMP14, MNAT1, MNS1, MOK, MPI, MTA1, MTFMT, MTHFD1, MTHFS, MTMR10, MYH6, MYH7, MYO1E, MYO5A, MYO5C, MYO9A, MYZAP, NAA30, NDRG2, NDUFAF1, NEDD4, NEDD8, NEDD8-MDP1, NEK9, NEMF, NGB, NGRN, NID2, NIN, NIPA1, NKX2-1, NKX2-8, NMB, NOVA1, NOX5, NOXRED1, NPAS3, NPC2, NPTN, NR2E3, NRDE2, NRG4, NRL, NRXN3, NTRK3, NUBPL, NUMB, OAZ2, OCA2, OIP5, OR10G2, OR4K1, OR4N2, OTUB2, OTUD7A, OTX2, PAK6, PALS1, PAPLN, PAPOLA, PAQR5, PARP16, PARP6, PAX9, PCLAF, PCNX1, PCNX4, PDE8A, PDIA3, PEAK1, PELI2, PEX11A, PGF, PGPEP1L, PIAS1, PIERCE2, PIGB, PIGH, PKM, PLA2G4B, PLA2G4D, PLA2G4E, PLEK2, PLEKHG3, PLEKHH1, PLEKHO2, PLIN1, PML, PNMA1, PNP, POLE2, POLR2M, POMT2, POTEG, POTEM, PPCDC, PPIP5K1, PPM1A, PPP1R13B, PPP1R36, PPP2R3C, PPP2R5C, PPP2R5E, PPP4R3A, PPP4R4, PRC1, PRIMA1, PRKCH, PRMT2IP, PRMT5, PRORP, PRPF39, PRTG, PSEN1, PSMA3, PSMA4, PSMA6, PSME2, PSTPIP1, PTGER2, PTGR2, PTPN21, PTPN9, PYGL, PYGO1, RAB11A, RAB27A, RAB2B, RAB8B, RABGGTA, RAD51, RAD51B, RALGAPA1, RASGRF1, RASGRP1, RASL12, RBM23, RBM25, RBPMS2, RCCD1, RCN2, RCOR1, RDH11, RDH12, REC114, REC8, RFX7, RGMA, RGS6, RHCG, RHOJ, RIN3, RLBP1, RMDN3, RNASE9, RNF111, RNF212B, RNF31, RORA, RPGRIP1, RPLP1, RPP25, RPS6KA5, RPUSD2, RSL24D1, RTF1, RTN1, RTRAF, RYR3, SALL2, SAMD15, SAMD4A, SAV1, SAXO2, SCAMP2, SCAPER, SCFD1, SCG3, SCG5, SEC11A, SEC23A, SECISBP2L, SEL1L, SEMA4B, SEMA6D, SERF2, SERPINA10, SERPINA12, SERPINA6, SERPINA9, SETD3, SGPP1, SH2D7, SH3GL3, SHC4, SHF, SIN3A, SIPA1L1, SIX1, SIX4, SLC10A1, SLC12A1, SLC12A6, SLC24A1, SLC24A4, SLC24A5, SLC25A21, SLC25A29, SLC27A2, SLC28A1, SLC28A2, SLC30A4, SLC35F4, SLC38A6, SLC39A9, SLC7A7, SLC7A8, SLC8A3, SLCO3A1, SLIRP, SLTM, SMAD3, SMAD6, SMOC1, SNAPC1, SNAPC5, SNRPN, SNUPN, SNW1, SNX1, SNX33, SNX6, SOCS4, SOS2, SPATA7, SPESP1, SPG11, SPG21, SPPL2A, SPRED1, SPTB, SPTBN5, SPTLC2, SPTSSA, SQOR, SRP54, ST20-MTHFS, ST8SIA2, STARD5, STARD9, STOML1, STON2, STRA6, STRC, STRN3, STXBP6, STYX, SUPT16H, SUSD6, SV2B, SYNDIG1L, SYNE2, SYNE3, SYNJ2BP, SYNJ2BP-COX16, SYNM, SYT16, TBC1D21, TBC1D2B, TBPL2, TC2N, TCF12, TDP1, TDRD9, TECPR2, TEP1, TERB2, TEX9, TGFB3, TGM5, TGM7, THAP10, THBS1, THSD4, THTPA, TICRR, TIMM9, TIPE3, TJP1, TLE3, TLN2, TM9SF1, TMC3, TMED10, TMED3, TMED8, TMEM202, TMEM229B, TMEM253, TMEM260, TMEM266, TMEM62, TMEM63C, TMEM87A, TMOD2, TMOD3, TMX1, TOGARAM1, TOMM20L, TP53BP1, TRAF3, TRIM69, TRIM9, TRIP11, TRIP4, TRMT5, TRPM1, TRPM7, TSHR, TSPAN3, TTBK2, TTC23, TTC7B, TTC9, TTLL13, TTLL5, TUBGCP4, TUNAR, TXNDC16, UACA, UBE2Q2, UBE3A, UBL7, UBR1, ULK3, UNC13C, UNC45A, UNC79, USP3, USP50, USP8, VCPKMT, VIPAS39, VPS13C, VPS33B, VPS39, VRK1, VRTN, VSX2, VTI1B, WARS1, WDHD1, WDR20, WDR25, WDR72, WDR89, WDR93, WHAMM, YLPM1, YY1, ZBTB1, ZBTB25, ZC3H14, ZDHHC22, ZFAND6, ZFHX2, ZFYVE1, ZFYVE19, ZFYVE26, ZNF106, ZNF219, ZNF280D, ZNF410, ZNF592, ZNF609, ZNF710, ZNF839, ZSCAN2, ZSCAN29, ZWILCH

Column: mmc2.xlsx-R7H14_15-Chinese; mmc2.xlsx-R7H14_15-Human
Genes (179): ABHD2, ABHD4, ADCK1, ANP32A, AP3S2, APEX1, AREL1, ARG2, ARHGAP5, ATL1, ATP6V1D, BRMS1L, CA12, CDAN1, CDKN3, CELF6, CGRRF1, CHGA, CHP1, CHRNA7, CIB2, CINP, CLPX, COPS2, CPEB1, CPSF2, CTDSPL2, CYP1A1, DAAM1, DAD1, DCAF11, DCAF4, DCAF5, DHRS1, DHRS4, DHRS7, DICER1, DIO2, DIS3L, DLST, DNAL1, DTWD1, EDC3, EGLN3, EHD4, EIF2S1, ESR2, ETFA, EXOC5, FAM81A, FBLN5, FBXO22, FCF1, FEM1B, FERMT2, FGF7, FNTB, FUT8, GABPB1, GALC, GANC, GARIN2, GLCE, GNG2, GOLGA5, GPHN, GPR176, GPR65, GPX2, GSKIP, GTF2A1, GTF2A2, HECTD1, HEXA, HMG20A, IDH3A, IGF1R, INSM2, IREB2, JPH4, KCNK10, KCNK13, KLHL28, LRRC28, MAP2K1, MAX, MIA2, MIDEAS, MLH3, MNAT1, MTHFS, NAA30, NEDD8, NEK9, NOVA1, NRDE2, NTRK3, OAZ2, OR4N2, OTX2, PAK6, PAPOLA, PAX9, PCLAF, PCNX1, PDE8A, PDIA3, PIAS1, PLEKHO2, PNP, POMT2, PPP2R5E, PRMT5, PSEN1, PSMA3, PSMA4, PSMA6, PSME2, PTGER2, RAB11A, RAB27A, RAB8B, RASL12, RBM23, RDH12, RGMA, RGS6, RHOJ, RSL24D1, SAV1, SCAMP2, SCG3, SCG5, SEC23A, SECISBP2L, SETD3, SIPA1L1, SLC25A21, SLC39A9, SLC7A8, SLCO3A1, SMAD3, SNAPC1, SNRPN, SNX1, SOS2, SPRED1, SRP54, STARD5, STXBP6, SV2B, SYNJ2BP, TDP1, TGFB3, THTPA, TIPE3, TMED3, TMEM229B, TMEM87A, TMOD2, TMOD3, TRIP4, TSHR, TSPAN3, TTC23, UBE3A, UNC45A, USP3, USP8, VIPAS39, VPS39, VRK1, VTI1B, WDR20, ZBTB25, ZC3H14, ZFAND6, ZNF592, ZNF609

Column: mmc2.xlsx-R8H8-Chinese_Gene
Genes (143): ADRA1A, AGPAT5, AKIP1, ALKAL1, ANGPT1, ANKRD46, ARFGEF1, ARMC1, ATP6V1C1, AZIN1, BAALC, BMP1, BNIP3L, BPNT2, CA2, CA8, CCAR2, CCDC25, CHMP4C, CIBAR1, CLU, CLVS1, CNOT7, COMMD5, COPS5, COX6C, CSGALNACT1, CTSB, CYP7A1, CYRIB, DEFB1, DERL1, DUSP26, EIF3E, ELOC, ELP3, EMC2, ENTPD4, ENY2, ERLIN2, ERO1A, EXT1, FABP9, FAM110B, FAM91A1, FBXO25, FBXO32, FDFT1, FGF17, FGFR1, FZD3, FZD6, GFUS, GGH, GNPNAT1, GOLGA7, GPAA1, GTF2E2, HR, IDO1, IKBKB, IL7, INTS10, LRP12, LRRC69, LY6H, LY96, LYPLA1, MAK16, MCM4, MED30, MRPL13, MRPS28, MTDH, NAT2, NBN, NCALD, NDUFAF6, NTAQ1, OSGIN2, OSR2, OTUD6B, PABPC1, PCMTD1, PDE7A, PEBP4, PHYHIP, PI15, PIP4P2, PIWIL2, PKIA, PLEKHF2, PNOC, POLB, PTDSS1, RAB2A, RAD21, RALYL, RB1CC1, RDH10, RNF139, RPL8, SACK1A, SDC2, SDCBP, SDR16C5, SFRP1, SFTPC, SLC20A2, SLC25A32, SNAI2, ST3GAL1, STAR, STC1, STK3, STMN2, SWAP70, SYBU, TAF2, TCEA1, TM2D2, TMEM74, TNKS, TOX, TP53INP1, TPD52, TRAM1, TRIB1, TRIM35, TRIQK, TUSC3, UBE2V2, UBE2W, UBXN2B, UTP23, VCPIP1, VIRMA, WWP1, YWHAZ, ZHX1, ZNF250, ZNF7, ZNF704

Column: mmc2.xlsx-R8H8-Human_Gene
Genes (448): AARD, ADAM18, ADAM2, ADAM28, ADAM32, ADAM7, ADAM9, ADCY8, ADGRA2, ADGRB1, ADHFE1, ADRA1A, ADRB3, AGO2, AGPAT5, ALKAL1, ANGPT1, ANGPT2, ANK1, ANKRD46, ANXA13, AP3M2, ARC, ARFGEF1, ARHGAP39, ARHGEF10, ARMC1, ASAH1, ASAP1, ASH2L, ASPH, ATAD2, ATP6V0D2, ATP6V1B2, ATP6V1C1, ATP6V1H, AZIN1, BAALC, BIN3, BLK, BMP1, BNIP3L, BPNT2, C8orf34, C8orf44-SGK3, C8orf58, C8orf74, C8orf88, C8orf89, CA1, CA2, CA3, CA8, CALB1, CCAR2, CCDC25, CCN4, CDH17, CFAP418, CHD7, CHMP4C, CHRNA2, CHRNB3, CIBAR1, CLU, CLVS1, CNBD1, CNGB3, CNOT7, COL14A1, COL22A1, COLEC10, COX6C, CPA6, CPNE3, CPQ, CRISPLD1, CSGALNACT1, CSMD1, CSMD3, CSPP1, CTSB, CYP11B2, CYP7A1, CYP7B1, CYRIB, DCAF13, DCSTAMP, DDHD2, DECR1, DEFB134, DEPTOR, DERL1, DGAT1, DLC1, DLGAP2, DMTN, DNAAF11, DNAJC5B, DOCK5, DOK2, DPY19L4, DPYS, DPYSL2, DUSP4, EBAG9, EBF2, EEF1D, EFR3A, EGR3, EIF3E, EIF3H, EIF4EBP1, ELOC, ELP3, EMC2, ENPP2, ENTPD4, ENY2, EPHX2, ERI1, ERICH1, ERICH5, ERLIN2, ESCO2, ESRP1, EXT1, EXTL3, EYA1, FABP12, FABP5, FABP9, FAM110B, FAM135B, FAM167A, FAM91A1, FBXO16, FBXO25, FBXO32, FBXO43, FDFT1, FER1L6, FGF17, FGFR1, FGL1, FHIP2B, FNTA, FZD3, FZD6, GATA4, GDAP1, GDF6, GFRA2, GGH, GML, GNRH1, GOLGA7, GPAT4, GRHL2, GSDMC, GSDMD, GSR, GTF2E2, HAS2, HEY1, HGSNAT, HHLA1, HMBOX1, HNF4G, HOOK3, HSF1, HTRA4, IDO2, IKBKB, IL7, IMPA1, INTS8, INTS9, JPH1, KAT6A, KBTBD11, KCNB2, KCNK9, KCNQ3, KCNS2, KCNU1, KCNV1, KCTD9, KHDRBS3, KIF13B, KLHL38, LACTB2, LAPTM4B, LEPROTL1, LETM2, LGI3, LOXL2, LPL, LRP12, LRRC69, LRRCC1, LY6K, LY96, LYN, LYPLA1, LZTS1, MAL2, MAPK15, MATN2, MBOAT4, MCM4, MCPH1, MED30, MFHAS1, MICU3, MMP16, MOS, MROH1, MRPL13, MRPL15, MRPS28, MSR1, MSRA, MTBP, MTDH, MTERF3, MTFR1, MTMR7, MTSS1, MTUS1, MYBL1, MYOM2, NAT1, NBN, NCALD, NCOA2, NDRG1, NDUFAF6, NECAB1, NEIL2, NIPAL2, NKAIN3, NKX3-1, NPM2, NRG1, NSD3, NSMAF, NSMCE2, NUDCD1, NUGGC, OC90, ODF1, OPRK1, OSGIN2, OTUD6B, OXR1, PABPC1, PAG1, PCM1, PCMTD1, PDE7A, PDGFRL, PDLIM2, PEBP4, PEX2, PHF20L1, PI15, PINX1, PIP4P2, PIWIL2, PKHD1L1, PKIA, PLAG1, PLAT, PLEC, PLEKHA2, PLEKHF2, PLPBP, POFUT3, POLB, POLR2K, POMK, POP1, POTEA, PPDPFL, PPP1R3B, PPP1R42, PPP2R2A, PPP3CC, PRAG1, PRDM14, PREX2, PRKDC, PRSS55, PSD3, PSKH2, PTDSS1, PTK2, PTK2B, PURG, PXDNL, RAB11FIP1, RAB2A, RAD21, RAD54B, RALYL, RB1CC1, RBPMS, RDH10, RGS20, RGS22, RHOBTB2, RIDA, RIMS2, RMDN1, RNF122, RNF170, RNF19A, RP1, RP1L1, RPL30, RPS20, RRM2B, RSPO2, RUNX1T1, SACK1A, SAMD12, SARAF, SBSPON, SCARA3, SCARA5, SDC2, SDCBP, SFRP1, SGCZ, SGK3, SH2D4A, SHARPIN, SLA, SLC18A1, SLC20A2, SLC25A32, SLC25A37, SLC26A7, SLC30A8, SLC39A14, SLC45A4, SLC7A2, SLCO5A1, SMIM18, SNTB1, SNTG1, SNX16, SNX31, SOX17, SOX7, SPAG1, SPAG11B, SPIDR, SQLE, ST18, ST3GAL1, STAU2, STC1, STK3, STMN2, SULF1, SYBU, TACC1, TAF2, TATDN1, TBC1D31, TCEA1, TCF24, TDRP, TERF1, TG, TM2D2, TMEM64, TMEM65, TMEM67, TMEM68, TMEM71, TNFRSF10A, TNFRSF10B, TNFRSF10D, TNFRSF11B, TNKS, TOP1MT, TOX, TP53INP1, TPD52, TRAM1, TRAPPC9, TRHR, TRIB1, TRIM35, TRIM55, TRIQK, TRMT9B, TRPA1, TRPS1, TSNARE1, TTI2, TTPA, TUSC3, UBE2V2, UBE2W, UBR5, UBXN2B, UBXN8, UNC5D, UQCRB, UTP23, VDAC3, VIRMA, VPS13B, VPS37A, VXN, WASHC5, WDR97, WRN, WWP1, XKR4, XKR5, XKR6, XKR9, XPO7, YTHDF3, YWHAZ, ZBTB10, ZC2HC1A, ZDHHC2, ZFAND1, ZFAT, ZFHX4, ZFPM2, ZHX1, ZHX1-C8orf76, ZHX2, ZMAT4, ZNF16, ZNF251, ZNF395, ZNF623, ZNF704, ZNF706, ZNF707

Column: mmc2.xlsx-R8H8-Chinese; mmc2.xlsx-R8H8-Human
Genes (112): ADRA1A, AGPAT5, ALKAL1, ANGPT1, ANKRD46, ARFGEF1, ARMC1, ATP6V1C1, AZIN1, BAALC, BMP1, BNIP3L, BPNT2, CA2, CA8, CCDC25, CHMP4C, CIBAR1, CLU, CLVS1, CNOT7, COX6C, CSGALNACT1, CTSB, CYP7A1, CYRIB, DERL1, EIF3E, ELOC, ELP3, EMC2, ENTPD4, ENY2, ERLIN2, EXT1, FABP9, FAM110B, FAM91A1, FBXO25, FBXO32, FDFT1, FGF17, FGFR1, FZD3, FZD6, GGH, GOLGA7, GTF2E2, IKBKB, IL7, LRP12, LRRC69, LY96, LYPLA1, MCM4, MED30, MRPL13, MRPS28, MTDH, NBN, NCALD, NDUFAF6, OSGIN2, OTUD6B, PABPC1, PCMTD1, PDE7A, PEBP4, PI15, PIP4P2, PIWIL2, PKIA, PLEKHF2, POLB, PTDSS1, RAB2A, RAD21, RALYL, RB1CC1, RDH10, SACK1A, SDC2, SDCBP, SFRP1, SLC20A2, SLC25A32, ST3GAL1, STC1, STK3, STMN2, SYBU, TAF2, TCEA1, TM2D2, TNKS, TOX, TP53INP1, TPD52, TRAM1, TRIB1, TRIM35, TRIQK, TUSC3, UBE2V2, UBE2W, UBXN2B, UTP23, VIRMA, WWP1, YWHAZ, ZHX1, ZNF704

Column: mmc2.xlsx-R9H10-Chinese_Gene
Genes (144): ABCC2, ACADSB, ACTA2, ACTR1A, ADK, AFAP1L2, AKR1C4, ANXA7, ARHGAP12, ARHGAP19, ARHGAP21, ASCC1, ATAD1, BAG3, BCCIP, BLOC1S2, BMPR1A, BUB3, C1QL3, CACNB2, CACUL1, CALHM2, CAMK2G, CCAR1, CCDC172, CCDC3, CCNY, CCSER2, CDC123, CDK1, CH25H, CISD1, CSGALNACT2, CSTF2T, CUL2, CWF19L1, CYP2C18, DCLRE1C, DDIT4, DDX50, DNAJC1, DNTT, DRGX, ECD, EIF4EBP2, EMX2, ERLIN1, EXOSC1, FAM149B1, FAM53B, FAS, FBXW4, FRA10AC1, GAD2, GDI2, GOLGA7B, GPAM, GPR26, GRID1, GSTO2, HACD1, HERC4, HNRNPF, HSPA14, HTRA1, IDE, IFIT2, IKZF5, IL15RA, IL2RA, INSYN2A, KCNIP2, KCNMA1, KIN, LARP4B, LDB1, LGI1, LIPA, LRRC20, LRRTM3, LYPLA1, MACROH2A2, MCMBP, MGMT, MINDY3, MRC1, MXI1, NRBF2, NRP1, NT5C2, NUDT5, OGDHL, OPTN, PAOX, PAPSS2, PBLD, PCGF6, PDCD4, PHYH, PIK3AP1, PLPP4, POLL, PPIF, PPP1R3C, PRDX3, PRKCQ, PTEN, PYROXD2, RAB18, RASSF4, RBM17, REEP3, RGS10, RHOBTB1, RPS24, SEPHS1, SFXN2, SGMS1, SHOC2, SLC25A28, SMNDC1, SRGN, STAMBPL1, STN1, SUFU, THNSL1, TNKS2, TRIM8, TRUB1, TSPAN15, UBE2D1, UROS, USP6NL, VDAC2, VPS26A, VSTM4, WBP1L, WDR11, WDR37, XPNPEP1, YWHAZ, ZMYND11, ZNF22, ZNF365

Column: mmc2.xlsx-R9H10-Human_Gene
Genes (526): A1CF, ABCC2, ABI1, ABLIM1, ABRAXAS2, ACADSB, ACSL5, ACSM6, ACTA2, ACTR1A, ADAM12, ADAMTS14, ADARB2, ADD3, ADK, ADRA2A, AFAP1L2, AGAP5, AGAP6, AGAP9, AIFM2, AKR1C1, AKR1C2, AKR1C3, ALDH18A1, ANAPC16, ANK3, ANKRD1, ANKRD16, ANKRD22, ANKRD26, ANXA11, ANXA7, ANXA8, AP3M1, APBB1IP, ARHGAP12, ARHGAP19, ARHGAP21, ARHGAP22, ARID5B, ARL3, ARL5B, ARMC3, ARMH3, ARMS2, AS3MT, ASAH2, ASB13, ASCC1, ATAD1, ATE1, ATP5F1C, ATP5MK, ATRNL1, AVPI1, BAG3, BBIP1, BCCIP, BEND7, BICC1, BLNK, BLOC1S2, BMPR1A, BMS1, BNIP3, BORCS7, BTAF1, BTBD16, BTRC, C10orf105, C10orf143, C10orf67, C10orf71, C10orf88, C10orf90, C10orf95, C1QL3, CABCOCO1, CACNB2, CACUL1, CALHM1, CAMK1D, CAMK2G, CASP7, CC2D2B, CCAR1, CCDC172, CCDC186, CCDC3, CCDC6, CCDC7, CCNJ, CCNY, CCSER2, CDC123, CDH23, CDHR1, CDK1, CDNF, CELF2, CEP55, CFAP43, CFAP46, CFAP58, CFAP70, CHST15, CHST3, CHUK, CISD1, CLRN3, CNNM1, CNNM2, COL13A1, COL17A1, COX15, CPEB3, CPN1, CPXM2, CREM, CRTAC1, CSGALNACT2, CTBP2, CTNNA3, CUBN, CUL2, CUTC, CUZD1, CWF19L1, CYP17A1, CYP26A1, CYP26C1, CYP2C18, DCLRE1A, DCLRE1C, DDX21, DDX50, DENND10, DHTKD1, DHX32, DIP2C, DLG5, DMBT1, DNA2, DNAJC1, DNAJC12, DNAJC9, DNMBP, DNTT, DOCK1, DPCD, DPYSL4, DRGX, DUSP29, DUSP5, DYDC1, DYDC2, EBF3, ECD, ECHDC3, EDRF1, EEF1AKMT2, EGR2, EIF3A, EIF4EBP2, ELOVL3, ENKUR, ENO4, ENTPD1, ENTPD7, EPC1, ERCC6, ERLIN1, EXOC6, FAM107B, FAM13C, FAM149B1, FAM171A1, FAM204A, FAM241B, FAM24B, FAM53B, FANK1, FAS, FBH1, FBXW4, FFAR4, FGF8, FGFR2, FHIP2A, FRA10AC1, FRMD4A, FRMPD2, FXYD4, FZD8, GAD2, GATA3, GBF1, GDI2, GFRA1, GHITM, GJD4, GLRX3, GLUD1, GOLGA7B, GOT1, GPAM, GPR158, GPR15LG, GPR26, GRID1, GRK5, GSTO1, GSTO2, GTPBP4, HABP2, HACD1, HECTD2, HELLS, HERC4, HHEX, HIF1AN, HK1, HKDC1, HNRNPF, HOGA1, HPS1, HPSE2, HSPA12A, HTR7, HTRA1, IDE, IFIT1, IFIT2, IFIT3, IFIT5, IKZF5, IL15RA, IL2RA, INPP5A, INPP5F, INSYN2A, IPMK, ITGA8, ITGB1, ITIH2, ITIH5, ITPRIP, JAKMIP3, JCAD, JMJD1C, KAT6B, KCNIP2, KCNK18, KCNMA1, KIAA1217, KIF20B, KIF5B, KIFBP, KIN, KLLN, LARP4B, LBX1, LCOR, LDB1, LDB3, LGI1, LHPP, LIPA, LIPF, LIPJ, LIPK, LIPM, LIPN, LOXL4, LRMDA, LRRC18, LRRC20, LRRC27, LRRTM3, LYZL1, LYZL2, MACROH2A2, MALRD1, MAP3K8, MAPK8, MASTL, MAT1A, MCM10, MCMBP, MCU, MEIG1, MGMT, MICU1, MINDY3, MINPP1, MKX, MLLT10, MMS19, MPP7, MRC1, MRLN, MSRB2, MTPAP, MXI1, MYO3A, MYOF, MYOZ1, MYPN, NANOS1, NDST2, NDUFB8, NEBL, NET1, NEURL1, NHLRC2, NOC3L, NODAL, NOLC1, NPFFR1, NRAP, NRBF2, NRG3, NRP1, NSUN6, NT5C2, NUDT13, ODAD2, OGA, OIT3, OPN4, OPTN, P4HA1, PALD1, PANK1, PAPSS2, PARD3, PARG, PAX2, PBLD, PCBD1, PCDH15, PCGF5, PCGF6, PDCD11, PDCD4, PDE6C, PDLIM1, PDSS1, PDZD8, PFKFB3, PFKP, PGAM1, PHYHIPL, PI4K2A, PIK3AP1, PIP4K2A, PITRM1, PKD2L1, PLA2G12B, PLAC9, PLCE1, PLEKHA1, PLEKHS1, PLPP4, PLXDC2, PNLIP, PNLIPRP1, PNLIPRP2, PNLIPRP3, POLR3A, PPA1, PPP2R2D, PPP3CB, PPRC1, PRF1, PRKCQ, PRKG1, PROSER2, PRPF18, PRTFDC1, PRXL2A, PSAP, PSTK, PTEN, PTER, PTPN20, PTPRE, PWWP2B, PYROXD2, R3HCC1L, RAB11FIP2, RAB18, RASGEF1A, RASSF4, RBM17, RBM20, REEP3, RET, RGR, RGS10, RHOBTB1, RNLS, RPP30, RPS24, RRP12, RSU1, RTKN2, RUFY2, SAMD8, SAR1A, SCD, SEC23IP, SEC24C, SEC31B, SEC61A2, SEMA4G, SEPHS1, SFMBT2, SFXN2, SFXN4, SGMS1, SGPL1, SH2D4B, SH3PXD2A, SHLD2, SHOC2, SHTN1, SIRT1, SLC16A12, SLC16A9, SLC18A2, SLC25A16, SLC29A3, SLC35G1, SLC39A12, SLC68A1, SLF2, SLIT1, SLK, SMC3, SMNDC1, SORBS1, SORCS1, SORCS3, SPAG6, SPMIP5, SPOCK2, SRGN, ST8SIA6, STAM, STAMBPL1, STK32C, STN1, STOX1, SUFU, SUPV3L1, SUV39H2, SVIL, TACC2, TACR2, TAF3, TAF5, TASOR2, TBC1D12, TCERG1L, TCF7L2, TCTN3, TDRD1, TET1, TEX36, TFAM, THNSL1, TIMM23B, TLL2, TM9SF3, TMEM254, TMEM26, TMEM273, TMEM72, TNKS2, TRDMT1, TRUB1, TSPAN14, TSPAN15, TUBAL3, TYSND1, UBE2D1, UBTD1, UCMA, UNC5B, UPF2, UROS, USP54, USP6NL, UTF1, VCL, VDAC2, VSIR, VSTM4, VTI1A, VWA2, WAC, WAPL, WBP1L, WDFY4, WDR11, WDR37, WNT8B, XPNPEP1, YME1L1, ZDHHC6, ZEB1, ZFYVE27, ZMIZ1, ZMYND11, ZNF239, ZNF32, ZNF33B, ZNF365, ZNF438, ZNF487, ZNF503, ZNF518A, ZRANB1, ZSWIM8

Column: mmc2.xlsx-R9H10-Chinese; mmc2.xlsx-R9H10-Human
Genes (117): ABCC2, ACADSB, ACTA2, ACTR1A, ADK, AFAP1L2, ANXA7, ARHGAP12, ARHGAP19, ARHGAP21, ASCC1, ATAD1, BAG3, BCCIP, BLOC1S2, BMPR1A, C1QL3, CACNB2, CACUL1, CAMK2G, CCAR1, CCDC172, CCDC3, CCNY, CDC123, CDK1, CISD1, CSGALNACT2, CUL2, CWF19L1, CYP2C18, DCLRE1C, DDX50, DNAJC1, DNTT, DRGX, ECD, EIF4EBP2, ERLIN1, FAM149B1, FAM53B, FAS, FBXW4, FRA10AC1, GAD2, GDI2, GOLGA7B, GPAM, GPR26, GRID1, GSTO2, HERC4, HNRNPF, HTRA1, IDE, IFIT2, IKZF5, IL15RA, IL2RA, INSYN2A, KCNIP2, KCNMA1, KIN, LARP4B, LDB1, LGI1, LIPA, LRRC20, LRRTM3, MACROH2A2, MCMBP, MGMT, MINDY3, MXI1, NRBF2, NRP1, NT5C2, OPTN, PAPSS2, PBLD, PCGF6, PDCD4, PIK3AP1, PLPP4, PRKCQ, PTEN, PYROXD2, RAB18, RASSF4, RBM17, REEP3, RGS10, RHOBTB1, RPS24, SEPHS1, SFXN2, SGMS1, SHOC2, SMNDC1, SRGN, STAMBPL1, STN1, SUFU, THNSL1, TNKS2, TRUB1, TSPAN15, UBE2D1, UROS, USP6NL, VDAC2, WBP1L, WDR11, WDR37, XPNPEP1, ZMYND11, ZNF365

Column: mmc2.xlsx-R10H20_22-Chinese_Gene
Genes (188): ABHD12, ACO2, ACOT8, ACSS2, ADNP, APMAP, APOBEC3A, APOBEC3H, ARFGAP1, ARFGAP3, ATXN10, BCAS4, BCL2L1, BLCAP, BPIFB3, BPIFB4, CBX7, CCDC134, CD40, CENPM, CERK, COMT, CPNE1, CPT1B, CPXM1, CRKL, CRYBB2, CRYBB3, CSE1L, CSNK1E, CSNK2A1, CST11, CTNNBL1, CTSA, CYB5R3, CYTH4, DEFB116, DEFB121, DEFB124, DESI1, DGCR6, DGCR8, DLGAP4, DNAL4, DOK5, DRG1, DUSP18, EDEM2, EIF2S2, EIF3D, ELFN2, ELMO2, EP300, EPPIN, ESS2, EWSR1, FBXO7, FKBP1A, FOXS1, GAL3ST1, GDAP1L1, GID8, GNAZ, GNB1L, GNRH2, GRAP2, GTPBP1, GUCD1, HDHD5, HIRA, HM13, HSCB, IDH3B, IFT52, ISX, KCNB1, KCNS1, KIF3B, KLHL22, LAMP5, LARGE1, LGALS1, MANBAL, MAPRE1, MATN4, MAVS, MCAT, MCHR1, MCM8, MIEF1, MKKS, MLC1, MORC2, MPST, NANP, NCOA5, NF2, NRSN2, NSFL1C, NUP50, PABPC1L, PAK5, PCMTD2, PCNA, PCSK2, PDRG1, PEDS1, PFDN4, PI3, PITPNB, PIWIL3, PKIG, PLCB1, POLDIP3, POLR2F, POLR3F, PPARA, PTPN1, PYGB, RAB22A, RALGAPA2, RBFOX2, RBM12, RBM38, RGS19, RIMS4, RPRD1B, RRP7A, RTF2, RTL6, SAMM50, SDC4, SERINC3, SERPIND1, SF3A1, SLC23A1, SLC25A17, SLC52A3, SNAP25, SNRPB, SNRPD3, SNX5, SPATA2, SPECC1L, SRC, ST13, STAU1, STK4, STX16, SYN3, SYNDIG1, SYNGR1, SYS1, TAB1, TEF, TFIP11, TGIF2, TIMP3, TM9SF4, TMEM184B, TMEM74B, TMX4, TNNC2, TOB2, TOM1, TOMM22, TOP1, TP53INP2, TP53TG5, TRMT6, TSPO, TST, TXNRD2, UBE2L3, UBE2V1, UCKL1, UFD1, VAPB, VPS16, VSTM2L, WFDC11, XBP1, YTHDF1, YWHAB, ZBED4, ZFP64, ZHX3, ZMAT5

Column: mmc2.xlsx-R10H20_22-Human_Gene
Genes (590): ABHD12, ACO2, ACSS1, ACSS2, ACTR5, ADA, ADNP, ADORA2A, ADRA1D, ADRM1, ADSL, AIFM3, ANGPT4, ANKRD54, AP1B1, APCDD1L, APMAP, APOBEC3A_B, APOBEC3B, APOBEC3H, APOL2, ARFGAP3, ARFGEF2, ARHGAP40, ARHGAP8, ASCC2, ASPHD2, ASXL1, ATP5F1E, ATP6V1E1, ATP9A, ATRN, ATXN10, B4GALT5, BAIAP2L2, BANF2, BCAS1, BCAS4, BCL2L1, BCL2L13, BCR, BFSP1, BID, BLCAP, BMP2, BMP7, BPI, BPIFA2, BPIFA3, BPIFB1, BPIFB2, BPIFB3, BPIFB4, BPIFC, BTBD3, C20orf203, C22orf23, C22orf39, C22orf42, CABIN1, CABP7, CACNG2, CARD10, CASS4, CASTOR1, CBFA2T2, CBLN4, CBX6, CBY1, CCDC117, CCDC134, CCN5, CD40, CD93, CDC25B, CDC45, CDH22, CDH26, CDH4, CDK5RAP1, CDS2, CECR2, CELSR1, CEP250, CERK, CFAP61, CHADL, CHD6, CHEK2, CHGB, CHMP4B, CHRNA4, CIMIP1, CIMIP4, CLTCL1, CNBD2, COL20A1, COL9A3, COMMD7, COMT, CPNE1, CRKL, CRLS1, CRNKL1, CRYBA4, CRYBB1, CRYBB2, CSDC2, CSE1L, CSF2RB, CSNK1E, CSNK2A1, CST11, CST2, CST7, CST9, CSTF1, CSTL1, CTCFL, CTNNBL1, CYB5R3, CYP24A1, CYP2D6, CYP2D7, DDRGK1, DDX17, DDX27, DEFB116, DEFB121, DEFB124, DEPDC5, DESI1, DGCR2, DGCR6L, DHX35, DLGAP4, DMC1, DNAAF9, DNMT3B, DNTTIP1, DOK5, DPM1, DRG1, DRICH1, DSTN, DTD1, DYNLRB1, DZANK1, E2F1, EBF4, EDEM2, EDN3, EFCAB6, EIF2S2, EIF3L, EIF4ENIF1, ELFN2, ELMO2, EMID1, EMILIN3, ENTHD1, ENTPD6, EP300, EPB41L1, EPPIN-WFDC6, ERGIC3, ESF1, ESS2, EWSR1, EYA2, FAM110A, FAM217B, FAM227A, FBLN1, FBXO7, FERMT1, FKBP1A, GAB4, GAL3ST1, GATA5, GCNT7, GDAP1L1, GGA1, GGT1, GGT5, GGT7, GGTLC1, GID8, GMEB2, GNAS, GNAZ, GNB1L, GPCPD1, GRAMD4, GRAP2, GRK3, GSS, GTPBP1, GTSE1, GUCD1, GZF1, H1-0, HAO1, HCK, HDHD5, HELZ2, HIC2, HIRA, HM13, HMGXB4, HNF4A, HORMAD2, HPS4, HSCB, HSPA12B, IFT27, IFT52, IGLL1, IGLL5, IL17RA, IL2RB, ISM1, ISX, ITCH, JAG1, JOSD1, JPH2, KCNB1, KCNG1, KCNK15, KCNQ2, KCTD17, KDELR3, KIAA0930, KIAA1671, KIAA1755, KIF16B, KIF3B, KIZ, KLHL22, KREMEN1, L3MBTL1, LAMP5, LARGE1, LBP, LIMK2, LPIN3, LRRC75B, LRRN4, LZTS3, MACROD2, MANBAL, MAPK1, MAPRE1, MATN4, MAVS, MB, MCAT, MCM5, MCM8, MED15, MEI1, MFNG, MGAT3, MGME1, MICAL3, MICALL1, MIEF1, MIF, MIMS2, MKKS, MMP24, MMP9, MN1, MOCS3, MORC2, MPPED1, MROH8, MRTFA, MTCL2, MTG2, MTMR3, MYBL2, MYH7B, MYH9, MYO18B, NAA20, NAPB, NCF4, NCOA3, NCOA5, NCOA6, NDRG3, NDUFAF5, NEFH, NF2, NFAM1, NFATC2, NFS1, NINL, NIPSNAP1, NKAIN4, NOL4L, NOP56, NPEPL1, NRSN2, NTSR1, NXT1, OGFR, OSBP2, OSBPL2, P2RX6, PABPC1L, PACSIN2, PAK5, PARD6B, PARVB, PARVG, PATZ1, PAX1, PCIF1, PCK1, PCNA, PCSK2, PDYN, PEDS1, PEDS1-UBE2V1, PEX26, PFDN4, PHACTR3, PHF20, PHF21B, PHF5A, PI4KA, PICK1, PIGT, PIGU, PIK3IP1, PITPNB, PIWIL3, PKDREJ, PKIG, PLA2G3, PLA2G6, PLAGL2, PLCB1, PLCB4, PLCG1, PMEPA1, PNPLA5, POFUT1, POLDIP3, POLR2F, POLR3F, POLR3H, POTEH, PPARA, PPP1R16B, PRELID3B, PREX1, PRNP, PROKR2, PRR14L, PRR5, PRR5-ARHGAP8, PSMF1, PTGIS, PTPN1, PTPRA, PTPRT, PVALB, PYGB, R3HDML, RAB22A, RAB5IF, RAC2, RAE1, RALGAPA2, RALGAPB, RALY, RANGAP1, RASD2, RASSF2, RBCK1, RBFOX2, RBL1, RBM12, RBM38, RBPJL, RBX1, REM1, RIBC2, RIMBP3, RIMS4, RIN2, RIPOR3, RNF114, RNF185, RNF215, RNF24, RPN2, RPRD1B, RRBP1, RRP7A, RSPH14, RSPO4, RTCB, RTEL1, RTF2, RTN4R, SACK1C, SACK1F, SALL4, SAMHD1, SAMM50, SCARF2, SCUBE1, SDC4, SDCBP2, SEC14L2, SEL1L2, SEMG1, SERHL2, SERPIND1, SEZ6L, SF3A1, SFI1, SGK2, SGSM1, SGSM3, SH3BP1, SHLD1, SIGLEC1, SIRAL2, SIRPA, SIRPB1, SIRPD, SIRPG, SLA2, SLC12A5, SLC13A3, SLC16A8, SLC23A2, SLC24A3, SLC25A17, SLC25A18, SLC2A11, SLC2A4RG, SLC32A1, SLC35H1, SLC4A11, SLC52A3, SLC5A1, SLC5A4, SLC9A8, SLCO4A1, SLX4IP, SMARCB1, SMC1B, SMOX, SMTN, SNAI1, SNAP25, SNPH, SNRPB, SNRPD3, SNTA1, SNX5, SOX10, SPATA2, SPECC1L, SPINT3, SPO11, SPTLC3, SRC, SREBF2, SRMS, SS18L1, SSTR3, ST13, STAU1, STK35, STK4, STX16, SULF2, SULT4A1, SUSD2, SYCP2, SYN3, SYNDIG1, SYNGR1, SYS1, TAB1, TAF4, TAFA5, TASP1, TBC1D10A, TBC1D20, TBC1D22A, TBX1, TCF15, TCF20, TCFL5, TEF, TFAP2C, TGIF2, TGIF2-RAB5IF, TGM2, TGM3, TGM6, THOC5, TIMP3, TLDC2, TM9SF4, TMC2, TMEM184B, TMEM74B, TMPRSS6, TMX4, TNRC6B, TOM1, TOMM22, TOMM34, TOP1, TOX2, TPST2, TPTEP2-CSNK1E, TPX2, TRIB3, TRIOBP, TRMT6, TRMU, TRPC4AP, TSHZ2, TST, TTC28, TTC38, TTI1, TTLL1, TTLL12, TTLL9, TTPAL, TUBB1, TXN2, UBE2C, UBE2L3, UBE2V1, UBOX5, UFD1, UPB1, UPK3A, UQCC1, UQCR10, VAPB, VPS16, VSTM2L, VSX1, WBP2NL, WFDC10B, WFDC11, WFDC13, WFDC2, WFDC8, WFDC9, WNT7B, XBP1, XKR3, XKR7, XPNPEP3, XRCC6, XRN2, YTHDF1, YWHAB, ZBTB46, ZC3H7B, ZDHHC8, ZFP64, ZGPAT, ZHX3, ZMAT5, ZMYND8, ZNF133, ZNF334, ZNF343, ZNF70, ZNF74, ZNF831, ZNFX1, ZNRF3, ZSWIM1

Column: mmc2.xlsx-R10H20_22-Chinese; mmc2.xlsx-R10H20_22-Human
Genes (139): ABHD12, ACO2, ACSS2, ADNP, APMAP, APOBEC3H, ARFGAP3, ATXN10, BCAS4, BCL2L1, BLCAP, BPIFB3, BPIFB4, CCDC134, CD40, CERK, COMT, CPNE1, CRKL, CRYBB2, CSE1L, CSNK1E, CSNK2A1, CST11, CTNNBL1, CYB5R3, DEFB116, DEFB121, DEFB124, DLGAP4, DOK5, DRG1, EDEM2, EIF2S2, ELFN2, ELMO2, EP300, ESS2, EWSR1, FBXO7, FKBP1A, GAL3ST1, GDAP1L1, GID8, GNAZ, GNB1L, GRAP2, GTPBP1, GUCD1, HDHD5, HIRA, HM13, HSCB, IFT52, ISX, KCNB1, KIF3B, KLHL22, LARGE1, MANBAL, MAPRE1, MATN4, MAVS, MCAT, MCM8, MKKS, MORC2, NCOA5, NF2, NRSN2, PABPC1L, PAK5, PCNA, PCSK2, PEDS1, PFDN4, PITPNB, PIWIL3, PKIG, PLCB1, POLDIP3, POLR2F, POLR3F, PPARA, PTPN1, PYGB, RAB22A, RALGAPA2, RBFOX2, RBM12, RBM38, RIMS4, RPRD1B, RRP7A, RTF2, SAMM50, SDC4, SERPIND1, SF3A1, SLC25A17, SNAP25, SNRPB, SNRPD3, SNX5, SPATA2, SPECC1L, SRC, ST13, STAU1, STK4, STX16, SYN3, SYNGR1, SYS1, TAB1, TEF, TGIF2, TIMP3, TM9SF4, TMEM184B, TMX4, TOM1, TOMM22, TOP1, TRMT6, TST, UBE2L3, UBE2V1, UFD1, VAPB, VPS16, VSTM2L, WFDC11, XBP1, YTHDF1, YWHAB, ZFP64, ZHX3, ZMAT5

Column: mmc2.xlsx-R11H12-Chinese_Gene
Genes (214): ABCB9, ACADS, ADAMTS20, ADIPOR2, AGAP2, AQP2, ASB8, ASIC1, ATF1, ATP5F1B, BORCS5, BRAP, CACNB3, CAND1, CBX5, CCDC174, CCDC92, CCT2, CD63, CD9, CDK17, CDK4, CHST11, CLEC12B, CLEC1A, CLEC1B, CLEC2B, CLEC6A, CLEC9A, CLSTN3, CMAS, CNOT2, CNTN1, COPS7A, COX14, CRADD, CREBL2, CRY1, CTDSP2, CYP27B1, DDX23, DRAM1, DRC2, DUSP6, DYRK2, EIF4B, ELK3, EMG1, ENO2, EPS8, EPYC, ESYT1, ETFBKMT, ETFRF1, ETV6, FAM222A, FAR2, FBXL14, FGFR1OP2, GABARAPL1, GALNT4, GAPDH, GARIN6, GIT2, GLIPR1, GLT8D2, GLTP, GXYLT1, HCAR1, HCFC2, HEBP1, HNRNPA1, HSD17B6, HSP90B1, HSPB8, IGF1, IPO8, IRAK4, KCTD10, KLRC2, KLRC3, KLRD1, KLRF1, KRAS, KRR1, KRT7, LACRT, LDHB, LEMD3, LMO3, LPCAT3, LRP6, LSM3, LTBR, LUM, MAGOHB, MANSC1, MAP3K12, MAPKAPK5, MDM2, MED13L, MED21, METAP2, MLF2, MRPS35, MSRB3, MYL6, MYL6B, NDUFA12, NECAP1, NELL2, NFE2, NFYB, NTN4, NUDT4, NUP107, OAS1, OLR1, OR6C4, OSBPL8, PARP11, PCED1B, PDE1B, PHB2, PHC1, PIP4K2C, PIWIL1, PLXNC1, POC1B, POLR3B, PPFIA2, PPFIBP1, PPP1CC, PPP1R12A, PPP1R1A, PPTC7, PRDM4, PRKAB1, PRKAG1, PRR13, PTGES3, PTHLH, PTPN11, PTPRQ, RAB35, RACGAP1, RAP1B, RASSF8, RBMS2, RDH16, RERG, RFC5, RFLNA, RFX4, RIMKLB, RNF10, RNF34, RNF41, RPAP3, RPLP0, RPN1, RUVBL1, SCYL2, SEC61A1, SLC11A2, SLC25A3, SLC2A3, SLC35E3, SLC38A1, SLC38A2, SLC4A8, SLC6A6, SLCO1A2, SLCO1B3, SMUG1, SP1, SPPL3, SPRYD4, SSPN, STAC3, STAT6, STK38L, STYK1, SVOP, TBK1, TCP11L2, TESC, TESPA1, TFCP2, THAP2, TMBIM6, TMCC1, TMEM106C, TMEM117, TMPO, TPH2, TRAFD1, TSPAN11, TXNRD1, UNC119B, USP15, USP30, USP5, VAMP1, VEZT, VPS33A, VWF, WBP11, WIF1, XPOT, YAF2, ZCRB1, ZDHHC17, ZNF664
